Paper: PMC12313652
Gene lists read by software from the paper's tables and supplementary files (Rummagene). Names were converted to human gene symbols, whatever the organism studied; row order is not kept.

Column: Table2.docx-0-Specificity
Genes (5): CR2, NCAM1, PTPRC, CD8A, CD4
